Gene lists read by software from the paper's tables and supplementary files (Rummagene). Names were converted to human gene symbols, whatever the organism studied; row order is not kept.

Genes (11): AKT1, ALB, CASP3, EGFR, ESR1, HSP90AA1, IGF1, MCC, MMP9, PPARG, SRC
Column: 12944_2024_Article_2049.nxml-Table_2-Rank_methods_in_CytoHubba

Genes (10): AKT1, ALB, CASP3, EGFR, HSP90AA1, IGF1, MAPK14, MAPK8, MMP9, SRC
Column: 12944_2024_Article_2049.nxml-Table_2-Unnamed_2

Genes (10): AKT1, ALB, CASP3, EGFR, ESR1, HSP90AA1, IGF1, MMP9, PPARG, SRC
Column: 12944_2024_Article_2049.nxml-Table_2-Unnamed_3; 12944_2024_Article_2049.nxml-Table_2-Unnamed_4; 12944_2024_Article_2049.nxml-Table_2-Unnamed_5; 12944_2024_Article_2049.nxml-Table_3-Targets

Genes (10): AKT1, ALB, CASP3, EGFR, ESR1, G6PD, HSP90AA1, MMP9, PPARG, SRC
Column: 12944_2024_Article_2049.nxml-Table_2-Unnamed_6

Paper: PMC10926578
